Paper: PMC8677719
Gene lists read by software from the paper's tables and supplementary files (Rummagene). Names were converted to human gene symbols, whatever the organism studied; row order is not kept.

Column: 42003_2021_2924_MOESM4_ESM.xlsx-Sheet_2-UniProt_ID
Caption: aggregative stage, and progressively higher levels in the filopodic and cystic stages (Supplementary Data **2**)  Supplementary Data 2
Genes (292): AAK1, AASS, ABCA1, ABCA2, ABCA3, ABCB10, ABCB7, ABCB9, ABCE1, ABCG2, ABL1, ACSBG2, ALAD, ALDH7A1, ALKBH1, AMDHD2, ANKRD13B, AQP10, ARFGEF1, ARHGAP1, ARHGAP8, ARL8B, ATAD2, ATP13A1, ATP5F1D, ATP6V0A1, ATP6V0D1, ATP6V1G1, ATP7B, ATXN3, AURKA, BAG6, BBOX1, BCAT2, BCHE, BECN1, BYSL, CA1, CACNA1D, CAPNS1, CD38, CDC34, CERK, CERT1, CHMP1B, CHMP2A, CLPP, CNOT7, CPNE9, CRBN, CRKL, CSK, CSNK1A1, CSNK1D, CTSC, CTSV, CUL4A, CYB5R4, CYP2C8, DCUN1D3, DDHD2, DDX54, DERL2, DGAT2, DGKA, DHCR24, DHPS, DHX9, DNA2, DNMT1, DPAGT1, DPH1, DUS3L, EEFSEC, EGR2, EIF1, EIF2AK1, EIF3I, ELOVL1, ENTR1, EP300, ETF1, ETFRF1, FARS2, FDFT1, FDX2, FSD2, GAD1, GGPS1, GLRX3, GNE, GNPNAT1, GPAT3, GPER1, GPHN, GPN1, GPR107, GPR180, GRTP1, GSPT1, GSTO1, GTPBP1, HMGCS1, HSD17B10, HSF2, HSP90AB1, HSPBP1, ICMT, IMPDH2, ING1, KCTD1, KHK, KLF16, KRAS, LARGE1, LCAT, LIPN, LONP1, LPCAT2, LPCAT3, LRRC1, LRRC28, LRRC69, LSM2, LSS, MAEA, MAF1, MAP1S, MAP3K1, MAP3K12, MAP3K3, MAPK11, MEMO1, METTL1, METTL9, MLX, MOCS1, MOCS2, MOCS3, MOGAT1, MRAS, MRTO4, MSMO1, MSRA, MTHFR, MTR, MVD, MYO9A, NAPA, NAT9, NDUFB9, NEDD4, NEIL1, NHERF1, NPR2, NQO1, NSA2, NSDHL, NSMAF, NTRK3, NUBPL, OXR1, PABPN1, PAICS, PCBP1, PCMT1, PDCD1, PDE1B, PDE2A, PDIA3, PEMT, PFDN1, PFKL, PI4KB, PIGU, PIK3AP1, PLAT, PLTP, PMM1, PNO1, PNPLA6, PNPLA7, PNPO, POLR2B, POMT1, POR, PPAT, PPCDC, PPCS, PRKAA1, PRKAA2, PRKX, PRMT3, PTGR2, PTPN11, PTPRU, PWP1, PYDC1, QTGAL, QTRT1, RAB21, RAB4A, RACK1, RAD18, RALGPS1, RAPGEF6, RASGRF2, RBM22, RBX1, RHEB, RIOK3, RNASEL, RNF11, RPL29, RPP30, RPS21, RPS29, RSAD2, RUMY1, SC5D, SEC14L1, SENP1, SESN1, SGK2, SH3YL1, SHMT2, SIRT7, SLC11A2, SLC20A2, SLC25A20, SLC25A24, SLC25A25, SLC35B1, SLC35H1, SLC39A7, SLC47A1, SLC8B1, SLK, SMU1, SMYD5, SNRK, SNUPN, SPACA3, SPHK1, SPNS1, SPR, SQLE, SRC, SRMS, SRPK1, ST7, STAMBP, STK16, STK32C, STX5, STX6, SYK, TBC1D1, TBX4, TCF25, TGS1, TIMM22, TM9SF1, TMEM41B, TNK1, TNNI3K, TPK1, TRAF7, TRIP12, TSSK1B, UBA5, UBE2D2, UBE2I, UBE2N, UBE3A, UCHL1, UFC1, USP12, USP8, VMA21, VPS13A, VPS28, WDFY1, WDR77, XPR1, YIPF3, YKT6, YOD1, ZC3H3, ZDHHC8, ZNG1A, ZNHIT1
